Paper: PMC12579002
Gene lists read by software from the paper's tables and supplementary files (Rummagene). Names were converted to human gene symbols, whatever the organism studied; row order is not kept.

Column: 41467_2025_64353_MOESM4_ESM.xlsx-Supplementary_Data_2-Supplementary_Data_2_Gene-level_information_for_the_essential_screen_network; 41467_2025_64353_MOESM6_ESM.xlsx-Figure_4a-Figure_4a; 41467_2025_64353_MOESM6_ESM.xlsx-Figure_4b-Figure_4b; 41467_2025_64353_MOESM6_ESM.xlsx-Figure_4c-Figure_4c; 41467_2025_64353_MOESM6_ESM.xlsx-Figure_4d-Figure_4d; and 1 more
Genes (787): AATF ABCE1 ABCF1 ABHD17A ABT1 ACTB ACTL6A ACTR2 ACTR3 ADRM1 ADSL AHCTF1 AHCY AIRIM ANAPC11 ANAPC13 ANKLE2 ANKRD11 AP2S1 ARF4 ARGLU1 ARL2 ARPC2 ARPC4 ATF4 ATP1A1 ATP2A2 ATP6V0B ATP6V0C ATP6V1A ATP6V1E1 ATP6V1F ATP6V1G1 AURKAIP1 BANF1 BBLN BCAS2 BCLAF1 BDP1 BRCA1 BRIX1 BRK1 BTF3 BTF3L4 BUB1 BUB3 C19orf25 C19orf53 C1D C1QBP C9orf78 CAPZB CBX1 CCDC137 CCDC59 CCNB1 CCNH CCT2 CCT3 CCT4 CCT5 CCT6A CCT7 CCT8 CDC123 CDC16 CDC42 CDC45 CDC5L CDC73 CEBPZ CENPH CENPK CENPW CFDP1 CHCHD1 CHCHD2 CHMP3 CHORDC1 CIAO1 CIAPIN1 CKAP5 CLNS1A CLSPN CLTC CMPK1 CNIH4 CNOT1 COA5 COPE COPS3 COPS4 COPS5 COPS6 COPS8 COPZ1 COQ4 COX17 COX5A COX5B COX6C COX7B COX7C COXFA4 CRKL CS CSE1L CSNK1A1 CSNK2B CSTF3 CUL3 CWC15 CYC1 CYCS DAD1 DAP3 DARS1 DBF4 DCTN2 DCTN3 DCUN1D5 DDB1 DDOST DDX1 DDX10 DDX18 DDX21 DDX23 DDX24 DDX46 DDX5 DDX52 DDX54 DDX56 DDX6 DENR DHX15 DHX36 DHX9 DIMT1 DKC1 DLD DNAJA1 DNAJC19 DNAJC8 DNAJC9 DNM1L DNMT1 DNTTIP2 DPH3 DPM2 DRAP1 DRG1 DTYMK DYNC1H1 DYNLL1 EBNA1BP2 EEF1G EEF2 EGLN2 EIF1 EIF1AX EIF2B1 EIF2B3 EIF2S1 EIF2S2 EIF2S3 EIF3A EIF3D EIF3E EIF3F EIF3G EIF3H EIF3I EIF3J EIF3L EIF3M EIF4E EIF4G1 EIF4G2 EIF5 EIF5A EIF6 ELP6 EMC4 EMC7 ENO1 EPRS1 ERH ETF1 EXOSC4 EXOSC7 EXOSC8 FAF2 FARSA FARSB FBL FEN1 FNBP4 FNTA GAPDH GAR1 GARS1 GATA1 GEMIN5 GFM1 GINS2 GLRX3 GLRX5 GMPS GNL2 GPN3 GRSF1 GRWD1 GSPT1 GTF2A2 GTF2F2 GTF2H3 GTF3A GTF3C6 GTPBP4 GUK1 H2AX H2AZ1 H3-3A HAUS4 HBS1L HEATR1 HECTD1 HMGA1 HMGCR HMGN2 HNRNPC HNRNPH1 HNRNPL HNRNPM HNRNPR HNRNPU HSP90B1 HSPA8 HSPA9 HSPD1 HUWE1 IARS1 IARS2 IFITM2 ILF2 ILF3 IMP4 IMPDH2 IPO7 IPO9 ISG20L2 KARS1 KIAA1143 KPNA6 KPNB1 KRR1 KRT10 KXD1 LAMTOR2 LAMTOR4 LARS1 LAS1L LONP1 LRPPRC LSM10 LSM12 LSM2 LSM3 LSM4 LSM5 LSM6 LSM7 LTV1 LYRM4 MAD2L1 MAD2L2 MAGOH MARS1 MAT2A MCM2 MCM3 MCM3AP MCM4 MCM5 MCM6 MCM7 MDN1 MED1 MED10 MED28 MED4 METAP2 MICOS10 MIS18A MIS18BP1 MRPL1 MRPL13 MRPL14 MRPL16 MRPL18 MRPL19 MRPL2 MRPL20 MRPL22 MRPL27 MRPL28 MRPL3 MRPL32 MRPL33 MRPL35 MRPL36 MRPL37 MRPL38 MRPL39 MRPL4 MRPL41 MRPL45 MRPL50 MRPL51 MRPL54 MRPL55 MRPL9 MRPS10 MRPS11 MRPS12 MRPS14 MRPS18B MRPS2 MRPS21 MRPS22 MRPS23 MRPS24 MRPS25 MRPS26 MRPS27 MRPS31 MRPS34 MRPS35 MRPS5 MRPS6 MRPS7 MRPS9 MRTO4 MYBL2 MYCBP MZT1 NAA10 NAA15 NAA20 NAA50 NACA NAE1 NASP NBAS NCAPD3 NCAPG NCAPH NDUFA11 NDUFA2 NDUFA6 NDUFA8 NDUFAB1 NDUFAF3 NDUFB10 NDUFB3 NDUFB4 NDUFB6 NDUFB7 NDUFB8 NDUFS3 NDUFS5 NEDD8 NELFCD NELFE NEMF NFATC2IP NHP2 NIFK NIP7 NOB1 NOL11 NOL7 NOL8 NOLC1 NOP10 NOP16 NOP58 NOPCHAP1 NPM3 NSA2 NSL1 NUBP2 NUCLEOLIN NUDC NUDT21 NUP107 NUP214 NUP54 NUP62 NUTF2 OPA1 ORC6 OSGEP OSTC OXA1L PABPN1 PAM16 PAXBP1 PCBP1 PCBP2 PCID2 PCNA PDCD11 PDCD2 PDCD5 PDCD6 PDCD6IP PDCD7 PES1 PFDN2 PFDN5 PFDN6 PFN1 PGAM1 PGD PHB1 PHB2 PMF1 PMPCA PNISR PNN PNO1 PNPT1 POLD2 POLR1G POLR1H POLR2B POLR2E POLR2F POLR2G POLR2H POLR2I POLR2L POLR3K POP7 PPA1 PPA2 PPAN PPIA PPIH PPIL2 PPIL4 PPME1 PPP1CA PPP1CB PPP2CA PPP2R1A PPP4C PPP4R2 PRELID1 PRELID3B PRIM1 PRMT1 PRMT5 PRP4K PRPF19 PRPF40A PRRC2A PSMA2 PSMA3 PSMA4 PSMB1 PSMB2 PSMB5 PSMB6 PSMB7 PSMC2 PSMC4 PSMD11 PSMD13 PSMD2 PSMD3 PSMD4 PSMD7 PSMD9 PSME2 PSMG1 PSMG2 PSMG3 PSMG4 PTBP1 PTCD3 PTMA PUF60 PWP1 QARS1 RAB4A RABGGTB RAC1 RAC3 RAD21 RAD51C RAN RANBP2 RARS1 RBBP4 RBM17 RBM25 RBM28 RBM39 RBM4 RBM42 RBMX RBX1 REXO2 RFC2 RFC3 RIOK2 RNASEH2C RNF8 RNPS1 ROMO1 RPA2 RPA3 RPAIN RPF2 RPL10 RPL10A RPL11 RPL12 RPL13 RPL13A RPL14 RPL15 RPL17 RPL18 RPL18A RPL19 RPL21 RPL23 RPL23A RPL24 RPL26 RPL26L1 RPL27A RPL29 RPL3 RPL30 RPL31 RPL32 RPL34 RPL35A RPL36 RPL36A RPL36AL RPL37 RPL37A RPL38 RPL4 RPL5 RPL6 RPL7 RPL8 RPL9 RPLP0 RPLP1 RPLP2 RPN1 RPN2 RPP21 RPS10 RPS11 RPS12 RPS13 RPS14 RPS15A RPS16 RPS17 RPS18 RPS19 RPS19BP1 RPS2 RPS20 RPS21 RPS23 RPS24 RPS26 RPS27 RPS27A RPS28 RPS29 RPS3 RPS3A RPS4X RPS5 RPS6 RPS7 RPS9 RPSA RRP1 RRP9 RRS1 RSL1D1 RSL24D1 RSRC2 RTCB RTF1 RUVBL1 SAE1 SAMM50 SAP18 SARNP SART3 SBDS SBNO1 SDAD1 SDHA SDHC SEC13 SEC61B SEC61G SEC63 SEM1 SENP6 SEPHS2 SERBP1 SETD2 SF3B5 SFPQ SFSWAP SKP1 SLBP SLC1A5 SLC25A3 SLC39A7 SLX9 SMC1A SMC2 SMC3 SMC4 SMC6 SNF8 SNRNP200 SNRNP25 SNRNP40 SNRNP70 SNRPB SNRPD1 SNRPE SNRPF SNRPG SOD1 SON SPCS2 SPCS3 SPTSSA SRP14 SRP19 SRP54 SRP68 SRP72 SRP9 SRPRB SRRM1 SRRM2 SRRT SRSF1 SRSF10 SRSF11 SRSF2 SRSF7 SS18L2 SSBP1 SSRP1 SSU72 STARD7 STRAP SUGT1 SUMO2 SUPT16H SUPT4H1 SUPT5H SURF6 TADA3 TAF1D TAF7 TARDBP TARS1 TBCA TCERG1 TCOF1 TCP1 TFAM TFDP1 TFRC TGS1 THOC2 THOC3 THOC7 TIMM10 TIMM13 TIMM8A TIMM9 TKT TLN1 TMA16 TMED2 TMEM258 TMSB10 TMX2 TNPO3 TOMM20 TOMM22 TOMM40 TOP1 TPR TPX2 TRA2B TRAPPC1 TRAPPC3 TRAPPC4 TRAPPC5 TRIAP1 TRMT10C TRMT112 TRNT1 TSFM TSR1 TTC1 TTF2 TUBA1B TUBA1C TUBB TXN TXNL4A U2SURP UBA2 UBA5 UBC UBE2D3 UBE2I UBE2L3 UBE2N UBL5 UFM1 UPF3A UQCC2 UQCRB UQCRC1 UQCRC2 UQCRFS1 UQCRH UQCRQ URI1 URM1 UROD USP39 UTP18 UTP20 UTP6 UXT VARS1 VBP1 VPS25 VPS28 VPS29 WDR12 WDR36 WDR43 WDR46 WDR74 WDR75 WDR83OS XPO1 XRCC2 XRCC5 XRN2 YARS1 YBX1 YEATS4 ZCRB1 ZFC3H1 ZMAT2 ZNF207 ZNHIT3

Column: 41467_2025_64353_MOESM4_ESM.xlsx-Supplementary_Data_2-Unnamed_1
Genes (785): AATF ABCE1 ABCF1 ABHD17A ABT1 ACTB ACTL6A ACTR2 ACTR3 ADRM1 ADSL AHCTF1 AHCY AIRIM ANAPC11 ANAPC13 ANKLE2 ANKRD11 AP2S1 ARF4 ARGLU1 ARL2 ARPC2 ARPC4 ATF4 ATP1A1 ATP2A2 ATP6V0B ATP6V0C ATP6V1A ATP6V1E1 ATP6V1F ATP6V1G1 AURKAIP1 BANF1 BBLN BCAS2 BCLAF1 BDP1 BRCA1 BRIX1 BRK1 BTF3 BTF3L4 BUB1 BUB3 C19orf25 C19orf53 C1D C1QBP C9orf78 CAPZB CBX1 CCDC137 CCDC59 CCNB1 CCNH CCT2 CCT3 CCT4 CCT5 CCT6A CCT7 CCT8 CDC123 CDC16 CDC42 CDC45 CDC5L CDC73 CEBPZ CENPH CENPK CENPW CFDP1 CHCHD1 CHCHD2 CHMP3 CHORDC1 CIAO1 CIAPIN1 CKAP5 CLNS1A CLSPN CLTC CMPK1 CNIH4 CNOT1 COA5 COPE COPS3 COPS4 COPS5 COPS6 COPS8 COPZ1 COQ4 COX17 COX5A COX5B COX6C COX7B COX7C COXFA4 CRKL CS CSE1L CSNK1A1 CSNK2B CSTF3 CUL3 CWC15 CYC1 CYCS DAD1 DAP3 DARS1 DBF4 DCTN2 DCTN3 DCUN1D5 DDB1 DDOST DDX1 DDX10 DDX18 DDX21 DDX23 DDX24 DDX46 DDX5 DDX52 DDX54 DDX56 DDX6 DENR DHX15 DHX36 DHX9 DIMT1 DKC1 DLD DNAJA1 DNAJC19 DNAJC8 DNAJC9 DNM1L DNMT1 DNTTIP2 DPH3 DPM2 DRAP1 DRG1 DTYMK DYNC1H1 DYNLL1 EBNA1BP2 EEF1G EEF2 EGLN2 EIF1 EIF1AX EIF2B1 EIF2B3 EIF2S1 EIF2S2 EIF2S3 EIF3A EIF3D EIF3E EIF3F EIF3G EIF3H EIF3I EIF3J EIF3L EIF3M EIF4E EIF4G1 EIF4G2 EIF5 EIF5A EIF6 ELP6 EMC4 EMC7 ENO1 EPRS1 ERH ETF1 EXOSC4 EXOSC7 EXOSC8 FAF2 FARSA FARSB FBL FEN1 FNBP4 FNTA GAPDH GAR1 GATA1 GEMIN5 GFM1 GINS2 GLRX3 GLRX5 GMPS GNL2 GPN3 GRSF1 GRWD1 GSPT1 GTF2A2 GTF2F2 GTF2H3 GTF3A GTF3C6 GTPBP4 GUK1 H2AX H2AZ1 H3-3A HAUS4 HBS1L HEATR1 HECTD1 HMGA1 HMGCR HMGN2 HNRNPC HNRNPH1 HNRNPL HNRNPM HNRNPR HNRNPU HSP90B1 HSPA8 HSPA9 HSPD1 HUWE1 IARS1 IARS2 IFITM2 ILF2 ILF3 IMP4 IMPDH2 IPO7 IPO9 ISG20L2 KARS1 KIAA1143 KPNA6 KPNB1 KRR1 KRT10 KXD1 LAMTOR2 LAMTOR4 LARS1 LAS1L LONP1 LRPPRC LSM10 LSM12 LSM2 LSM3 LSM4 LSM5 LSM6 LSM7 LTV1 LYRM4 MAD2L1 MAD2L2 MAGOH MAT2A MCM2 MCM3 MCM3AP MCM4 MCM5 MCM6 MCM7 MDN1 MED1 MED10 MED28 MED4 METAP2 MICOS10 MIS18A MIS18BP1 MRPL1 MRPL13 MRPL14 MRPL16 MRPL18 MRPL19 MRPL2 MRPL20 MRPL22 MRPL27 MRPL28 MRPL3 MRPL32 MRPL33 MRPL35 MRPL36 MRPL37 MRPL38 MRPL39 MRPL4 MRPL41 MRPL45 MRPL50 MRPL51 MRPL54 MRPL55 MRPL9 MRPS10 MRPS11 MRPS12 MRPS14 MRPS18B MRPS2 MRPS21 MRPS22 MRPS23 MRPS24 MRPS25 MRPS26 MRPS27 MRPS31 MRPS34 MRPS35 MRPS5 MRPS6 MRPS7 MRPS9 MRTO4 MYBL2 MYCBP MZT1 NAA10 NAA15 NAA20 NAA50 NACA NAE1 NASP NBAS NCAPD3 NCAPG NCAPH NDUFA11 NDUFA2 NDUFA6 NDUFA8 NDUFAB1 NDUFAF3 NDUFB10 NDUFB3 NDUFB4 NDUFB6 NDUFB7 NDUFB8 NDUFS3 NDUFS5 NEDD8 NELFCD NELFE NEMF NFATC2IP NHP2 NIFK NIP7 NOB1 NOL11 NOL7 NOL8 NOLC1 NOP10 NOP16 NOP58 NOPCHAP1 NPM3 NSA2 NSL1 NUBP2 NUCLEOLIN NUDC NUDT21 NUP107 NUP214 NUP54 NUP62 NUTF2 OPA1 ORC6 OSGEP OSTC OXA1L PABPN1 PAM16 PAXBP1 PCBP1 PCBP2 PCID2 PCNA PDCD11 PDCD2 PDCD5 PDCD6 PDCD6IP PDCD7 PES1 PFDN2 PFDN5 PFDN6 PFN1 PGAM1 PGD PHB1 PHB2 PMF1 PMPCA PNISR PNN PNO1 PNPT1 POLD2 POLR1G POLR1H POLR2B POLR2E POLR2F POLR2G POLR2H POLR2I POLR2L POLR3K POP7 PPA1 PPA2 PPAN PPIA PPIH PPIL2 PPIL4 PPME1 PPP1CA PPP1CB PPP2CA PPP2R1A PPP4C PPP4R2 PRELID1 PRELID3B PRIM1 PRMT1 PRMT5 PRP4K PRPF19 PRPF40A PRRC2A PSMA2 PSMA3 PSMA4 PSMB1 PSMB2 PSMB5 PSMB6 PSMB7 PSMC2 PSMC4 PSMD11 PSMD13 PSMD2 PSMD3 PSMD4 PSMD7 PSMD9 PSME2 PSMG1 PSMG2 PSMG3 PSMG4 PTBP1 PTCD3 PTMA PUF60 PWP1 RAB4A RABGGTB RAC1 RAC3 RAD21 RAD51C RAN RANBP2 RARS1 RBBP4 RBM17 RBM25 RBM28 RBM39 RBM4 RBM42 RBMX RBX1 REXO2 RFC2 RFC3 RIOK2 RNASEH2C RNF8 RNPS1 ROMO1 RPA2 RPA3 RPAIN RPF2 RPL10 RPL10A RPL11 RPL12 RPL13 RPL13A RPL14 RPL15 RPL17 RPL18 RPL18A RPL19 RPL21 RPL23 RPL23A RPL24 RPL26 RPL26L1 RPL27A RPL29 RPL3 RPL30 RPL31 RPL32 RPL34 RPL35A RPL36 RPL36A RPL36AL RPL37 RPL37A RPL38 RPL4 RPL5 RPL6 RPL7 RPL8 RPL9 RPLP0 RPLP1 RPLP2 RPN1 RPN2 RPP21 RPS10 RPS11 RPS12 RPS13 RPS14 RPS15A RPS16 RPS17 RPS18 RPS19 RPS19BP1 RPS2 RPS20 RPS21 RPS23 RPS24 RPS26 RPS27 RPS27A RPS28 RPS29 RPS3 RPS3A RPS4X RPS5 RPS6 RPS7 RPS9 RPSA RRP1 RRP9 RRS1 RSL1D1 RSL24D1 RSRC2 RTCB RTF1 RUVBL1 SAE1 SAMM50 SAP18 SARNP SART3 SBDS SBNO1 SDAD1 SDHA SDHC SEC13 SEC61B SEC61G SEC63 SEM1 SENP6 SEPHS2 SERBP1 SETD2 SF3B5 SFPQ SFSWAP SKP1 SLBP SLC1A5 SLC25A3 SLC39A7 SLX9 SMC1A SMC2 SMC3 SMC4 SMC6 SNF8 SNRNP200 SNRNP25 SNRNP40 SNRNP70 SNRPB SNRPD1 SNRPE SNRPF SNRPG SOD1 SOD2 SON SPCS2 SPCS3 SPTSSA SRP14 SRP19 SRP54 SRP68 SRP72 SRP9 SRPRB SRRM1 SRRM2 SRRT SRSF1 SRSF10 SRSF11 SRSF2 SRSF7 SS18L2 SSBP1 SSRP1 SSU72 STARD7 STRAP SUGT1 SUMO2 SUPT16H SUPT4H1 SUPT5H SURF6 TADA3 TAF1D TAF7 TARDBP TARS1 TBCA TCERG1 TCOF1 TCP1 TFAM TFDP1 TFRC TGS1 THOC2 THOC3 THOC7 TIMM10 TIMM13 TIMM8A TIMM9 TKT TLN1 TMA16 TMED2 TMEM258 TMSB10 TMX2 TNPO3 TOMM20 TOMM22 TOMM40 TOP1 TPR TPX2 TRA2B TRAPPC1 TRAPPC3 TRAPPC4 TRAPPC5 TRIAP1 TRMT10C TRMT112 TRNT1 TSFM TSR1 TTC1 TTF2 TUBA1B TUBA1C TUBB TXN TXNL4A U2SURP UBA2 UBA5 UBC UBE2D3 UBE2I UBE2L3 UBE2N UBL5 UFM1 UPF3A UQCC2 UQCRB UQCRC1 UQCRC2 UQCRFS1 UQCRH UQCRQ URI1 URM1 UROD USP39 UTP18 UTP20 UTP6 UXT VARS1 VBP1 VPS25 VPS28 VPS29 WDR12 WDR36 WDR43 WDR46 WDR74 WDR75 WDR83OS XPO1 XRCC2 XRCC5 XRN2 YARS1 YBX1 YEATS4 ZCRB1 ZFC3H1 ZMAT2 ZNF207 ZNHIT3

Column: 41467_2025_64353_MOESM4_ESM.xlsx-Supplementary_Data_5-Supplementary_Data_4_Gene-level_information_for_the_genome-wide_screen_network
Genes (1425): AATF ABCF1 ABCF2 ABHD14B ABRACL ACADM ACAT1 ACAT2 ACBD6 ACLY ACOT13 ACSL3 ACTB ACTN4 ACTR2 ACTR3 ADH5 ADIPOR1 ADISSP ADRM1 ADSL ADSS2 AGPAT1 AHCY AIFM1 AK2 AKAP9 AKIRIN1 AKR1A1 ALG5 ALKBH7 ANAPC11 ANAPC16 ANKRD11 ANP32A ANP32B ANP32E ANTKMT ANXA11 ANXA5 ANXA7 AP2B1 AP2S1 APEX1 APOC1 APOE APRT ARF1 ARF3 ARF5 ARGLU1 ARID3A ARL5A ARL6IP1 ARL6IP4 ARLN ARPC1B ARPC2 ARPC3 ARPC4 ARPC5 ARPC5L ASAH1 ASH2L ASPM ATAD2 ATF4 ATIC ATOX1 ATP1A1 ATP1B3 ATP5F1A ATP5F1B ATP5F1C ATP5F1D ATP5IF1 ATP5MC1 ATP5MC2 ATP5MC3 ATP5ME ATP5MF ATP5MG ATP5MK ATP5PD ATP5PF ATP5PO ATP6V0A1 ATP6V0B ATP6V0E1 ATP6V1E1 ATP6V1F ATP6V1G1 ATRAID ATRX ATXN10 ATXN7L3B AUP1 AURKAIP1 B2M BABAM1 BAG1 BANF1 BAX BAZ1A BBLN BCAP31 BCAT1 BCL2L12 BCL7C BCLAF1 BEX4 BLMH BLOC1S1 BLVRB BOD1L1 BOLA3 BOP1 BRD2 BRIX1 BRK1 BSG BTF3 BTF3L4 BZW1 BZW2 C11orf58 C19orf25 C19orf53 C1D C1QBP C22orf39 C8orf33 C9orf78 CACYBP CALM1 CALM2 CALM3 CALR CALU CAMTA1 CAND1 CANX CAP1 CAPNS1 CAPZA1 CAPZB CCAR1 CCDC12 CCDC124 CCDC137 CCDC167 CCDC25 CCDC34 CCDC47 CCDC59 CCDC85B CCDC88A CCNB1 CCNB1IP1 CCNC CCND3 CCNG1 CCNH CCNI CCT2 CCT3 CCT4 CCT8 CD164 CD320 CD46 CD47 CD63 CD81 CD99 CDC123 CDC34 CDC42 CDC45 CDK4 CDK6 CDV3 CEBPZ CELF1 CELF2 CENPF CENPH CENPW CEP350 CFAP298 CFDP1 CHCHD1 CHCHD10 CHCHD2 CHCHD3 CHCHD5 CHD4 CHMP4A CHURC1 CIAO2B CIB1 CIRBP CISD1 CISD2 CKB CKS2 CLNS1A CLPP CLPTM1L CLTA CLTC CMAS CMBL CMC2 CMPK1 CMSS1 CMTM6 CNBP CNPY2 COA1 COA3 COA4 COCH COMMD3 COMMD4 COMMD6 COMT COPE COPS2 COPS3 COPS5 COPS6 COPS9 COQ4 CORO1B COX14 COX17 COX20 COX4I1 COX5A COX5B COX6A1 COX6B1 COX6C COX7A2 COX7A2L COX7B COX7C COX8A COXFA4 CPSF6 CREG1 CSDE1 CSE1L CSNK1A1 CSNK2A1 CSNK2A2 CSNK2B CST3 CSTB CTSC CUTA CYBA CYC1 CYCS CYP51A1 DAD1 DAP3 DARS1 DAXX DBI DCAF13 DCAF7 DCP2 DCTN2 DCTPP1 DCUN1D5 DDOST DDRGK1 DDX1 DDX17 DDX21 DDX39A DDX39B DDX46 DDX5 DDX52 DECR1 DEK DENR DGCR6L DGUOK DHCR24 DHX15 DHX36 DHX9 DIAPH1 DKC1 DLD DNAJA1 DNAJC19 DNAJC21 DNAJC7 DNAJC8 DNAJC9 DNMT1 DNPH1 DNTTIP2 DPH3 DPM1 DPM2 DPP7 DRAP1 DRG1 DSTN DTD1 DTYMK DUS1L DYNC1LI1 DYNC2I2 DYNLL1 DYNLT1 EBNA1BP2 EBP EBPL ECHS1 ECI1 ECI2 EDF1 EEF1A1 EEF1B2 EEF1E1 EEF1G EEF2 EI24 EID1 EIF1 EIF1AX EIF1B EIF2A EIF2AK1 EIF2B1 EIF2B3 EIF2S2 EIF2S3 EIF3A EIF3D EIF3E EIF3F EIF3H EIF3I EIF3J EIF3K EIF3L EIF3M EIF4A1 EIF4B EIF4E EIF4E2 EIF4EBP1 EIF4G1 EIF4G2 EIF4H EIF5 EIF5A EIF5B EIF6 ELAVL1 ELOB ELOF1 ELOVL6 EMC8 ENO1 ENSA ENY2 EPRS1 EPS15 ERGIC3 ERI3 ERP29 ERP44 ESD ETF1 ETFA ETFB EWSR1 EXOSC7 EXOSC8 EZH2 FABP5 FADS1 FAM162A FAM89A FARSA FARSB FASN FASTKD4 FAU FBXO22 FBXO7 FBXO9 FDFT1 FEN1 FH FHL3 FIBP FIS1 FKBP1A FKBP3 FKBP4 FKBP5 FKBP8 FNBP4 FSCN1 FTH1 FTL FUBP1 FUCA2 FUS FXR1 FXYD5 G3BP1 G3BP2 GABARAP GABARAPL2 GADD45GIP1 GAL GAMT GANAB GAPDH GAR1 GARS1 GCC2 GCSH GDI2 GGCT GHITM GLO1 GLRX2 GLRX3 GLRX5 GLS GLUL GMNN GMPR GMPS GNAI2 GNAI3 GNAS GNB2 GNG10 GNG5 GNPDA1 GOLGA4 GOLGB1 GOT2 GP1BB GPATCH4 GPBP1 GPI GPN3 GPSM3 GPX4 GRHPR GRSF1 GSS GSTK1 GSTO1 GSTP1 GTF2A2 GTF2F2 GTF2H5 GTF2I GTF3A GTF3C6 GTPBP4 GUK1 GYPB GYPC H1-10 H1-4 H2AX H2AZ1 H2AZ2 H3-3A H3-3B H4C3 HADHA HAX1 HDAC1 HDAC2 HDDC2 HEATR1 HECTD1 HES6 HIC2 HIGD1A HIGD2A HIKESHI HINT1 HLTF HMGA1 HMGB2 HMGCR HMGN1 HMGN2 HMGN3 HMGXB4 HNRNPA0 HNRNPA1 HNRNPA2B1 HNRNPAB HNRNPC HNRNPD HNRNPDL HNRNPM HNRNPR HNRNPU HOXB9 HSBP1 HSD17B10 HSP90AA1 HSP90AB1 HSP90B1 HSPA4 HSPA9 HSPB1 HSPD1 HSPH1 HUWE1 IARS1 IARS2 IDH3B IDI1 IFITM2 IFT25 IGF2BP1 ILF2 ILF3 IMMT IMPDH2 IPO5 IPO7 IPO9 ISOC2 ITGB1 ITGB3BP ITM2B ITPA JAGN1 JPT1 JTB KCNH2 KCTD20 KDELR2 KDM1A KDM5B KGD4 KHDRBS1 KHSRP KIAA1586 KIF2A KIF5B KMT2A KNOP1 KPNA2 KPNA6 KRR1 KRT18 KRTCAP2 KTN1 LAMP1 LAMTOR1 LAMTOR4 LAMTOR5 LAPTM4B LAPTM5 LARP4 LARS1 LAS1L LBR LCP1 LDHA LDHB LIMD2 LIN28B LMAN1 LMAN2 LONP1 LRPPRC LRRC59 LSM10 LSM14A LSM3 LSM4 LSM5 LSM7 LTAP1 LUC7L2 LUC7L3 LY6E LYAR LYL1 LYPLA1 M6PR MACROH2A1 MAD2L2 MAGEA3 MALSU1 MAP2K2 MAP4 MAP4K4 MAPK1 MARCKSL1 MARS1 MAT2A MATK MAZ MBD4 MCM3 MCM4 MCM6 MCM7 MCTS1 MDH1 MDH2 MDK MDN1 MED28 MEIOB MESD METAP2 METTL26 METTL5 METTL9 MFF MGST1 MGST2 MGST3 MICOS10 MICOS13 MIEN1 MIF MIS18BP1 MKI67 MLEC MMADHC MND1 MORF4L1 MORF4L2 MPG MPLKIP MPST MRFAP1 MRPL11 MRPL13 MRPL14 MRPL15 MRPL16 MRPL18 MRPL19 MRPL2 MRPL20 MRPL22 MRPL27 MRPL28 MRPL3 MRPL34 MRPL35 MRPL36 MRPL37 MRPL38 MRPL4 MRPL40 MRPL41 MRPL42 MRPL47 MRPL51 MRPL52 MRPL54 MRPL55 MRPS12 MRPS14 MRPS15 MRPS16 MRPS17 MRPS18B MRPS18C MRPS21 MRPS22 MRPS23 MRPS24 MRPS25 MRPS26 MRPS30 MRPS33 MRPS34 MRPS35 MRPS5 MRPS6 MRPS7 MRTO4 MSH2 MSH6 MSN MTCH1 MTCH2 MTDH MTF2 MTHFD2 MTIF2 MTPN MTR MTX2 MYB MYCBP MYCBP2 MYH10 MYL12A MYL12B MYL4 MYL6 MYL6B MZT1 MZT2A MZT2B N4BP2L2 NAA10 NAA15 NAA50 NACA NAE1 NANS NAP1L1 NARF NASP NCOR1 NDUFA10 NDUFA11 NDUFA12 NDUFA13 NDUFA3 NDUFA5 NDUFA6 NDUFA7 NDUFA8 NDUFA9 NDUFAB1 NDUFAF4 NDUFB1 NDUFB10 NDUFB11 NDUFB2 NDUFB3 NDUFB4 NDUFB6 NDUFB7 NDUFB8 NDUFB9 NDUFC1 NDUFC2 NDUFS1 NDUFS2 NDUFS3 NDUFS5 NDUFS6 NDUFS7 NDUFS8 NDUFV1 NDUFV2 NDUFV3 NEDD8 NELFCD NEMF NENF NGRN NHP2 NICOL1 NIFK NKTR NME1 NME4 NOL7 NOLC1 NONO NOP10 NOP53 NOP58 NOSIP NPM1 NPM3 NSA2 NSD1 NT5C3B NT5DC2 NTMT1 NUCKS1 NUCLEOLIN NUDC NUDCD2 NUDT5 NUFIP2 NUP214 NUP37 OCIAD1 ODC1 OLA1 ORMDL1 OS9 OSBPL8 OST4 OSTC OXA1L OXLD1 P4HB PA2G4 PABPC4 PABPN1 PAFAH1B3 PAICS PAIP2 PAM16 PAPSS1 PARP1 PCBD1 PCBP1 PCBP2 PCCB PCLAF PCM1 PCNP PDAP1 PDCD10 PDCD2 PDCD5 PDCD6 PDCD6IP PDHB PDIA3 PDIA6 PDLIM1 PEBP1 PET100 PFDN2 PFDN5 PFDN6 PFN1 PGAM1 PGD PGK1 PGLS PGP PHB1 PHF14 PHF20 PHKB PHPT1 PIH1D1 PITPNB PKM PLP2 PMF1 PMPCA PNISR PNN PNP PNPT1 PNRC2 POLD2 POLE3 POLE4 POLR1D POLR1G POLR1H POLR2L POLR3GL POLR3K POP7 PPA1 PPAN PPIA PPIB PPID PPIE PPIF PPIG PPIH PPIL1 PPIL2 PPIP5K2 PPP1CA PPP1CC PPP1R14A PPP1R14B PPP2CA PPP4C PPT1 PRAME PRDX1 PRDX2 PRDX3 PRDX4 PRDX5 PRDX6 PRELID1 PRKAR2A PRKAR2B PRKCSH PRMT1 PRP4K PRPF40A PRR13 PRRC2A PRRC2C PRSS21 PSIP1 PSMA2 PSMA4 PSMA6 PSMB1 PSMB2 PSMB5 PSMB7 PSMD13 PSMD4 PSMD5 PSMD8 PSMD9 PSME2 PSMG1 PSMG2 PSMG3 PSMG4 PTBP3 PTGES2 PTGES3 PTMA PTMS PTP4A2 PTPN11 PTPRA PTTG1IP PUM1 PUS7L PWP1 PYCARD PYCR1 PYCR2 PYURF QPRT RAB10 RAB11A RAB5C RAB7A RAB8A RABGGTB RABL6 RAC1 RAC2 RAC3 RAD23A RAD50 RAD51C RALA RANBP1 RANBP2 RAP1B RBBP4 RBIS RBM17 RBM26 RBM27 RBM3 RBM4 RBM6 RBMX RCN2 RDX REEP5 RER1 RESF1 REX1BD REXO2 RFC2 RFXANK RGS10 RHEB RHOA RHOBTB3 RIF1 RNASEH1 RNASEH2B RNASEH2C RNF126 RNF181 RNF187 RNF24 RNF5 RNF7 RNPEP RO60 ROCK2 ROMO1 RPL10 RPL10A RPL11 RPL12 RPL13 RPL13A RPL14 RPL15 RPL18 RPL18A RPL19 RPL21 RPL22 RPL22L1 RPL23 RPL23A RPL24 RPL26 RPL26L1 RPL28 RPL29 RPL3 RPL30 RPL31 RPL32 RPL34 RPL35 RPL36 RPL36A RPL36AL RPL37 RPL37A RPL38 RPL39 RPL4 RPL41 RPL5 RPL6 RPL7 RPL8 RPL9 RPLP0 RPLP1 RPLP2 RPN1 RPN2 RPS10 RPS11 RPS12 RPS14 RPS15A RPS17 RPS19 RPS19BP1 RPS2 RPS20 RPS21 RPS23 RPS24 RPS25 RPS27 RPS27L RPS28 RPS29 RPS3 RPS3A RPS4X RPS6 RPS7 RPS9 RPSA RRP1 RRP1B RSL1D1 RSL24D1 RSRC2 RTCB RTF2 RTN3 RTRAF RUVBL1 RWDD1 S100A11 SAE1 SAFB SAP18 SARNP SBDS SBNO1 SCAF11 SCAND1 SCCPDH SDF2L1 SDF4 SDHA SDHC SEC11A SEC31A SEC61B SEC61G SEC63 SELENOH SELENOW SEPHS2 SEPTIN11 SEPTIN6 SEPTIN7 SERBP1 SERINC3 SERP1 SERPINB1 SERPINB6 SET SETD2 SETD5 SF1 SF3B5 SFT2D1 SH3BGRL SHMT2 SIVA1 SKA2 SKP1 SLBP SLC16A1 SLC1A5 SLC25A1 SLC25A3 SLC25A39 SLC25A4 SLC25A5 SLC25A6 SLC39A3 SLC39A7 SLC43A3 SLX9 SMAP2 SMARCA4 SMARCA5 SMARCC1 SMC1A SMC6 SMDT1 SMIM15 SMS SNAP29 SND1 SNF8 SNRNP25 SNRNP40 SNRPA SNRPG SNX3 SNX5 SNX6 SOD1 SPART SPATC1L SPCS1 SPCS2 SPCS3 SPEN SPN SPTSSA SQLE SRI SRM SRP14 SRP19 SRP72 SRP9 SRPK1 SRRM1 SRRM2 SRSF10 SRSF11 SRSF4 SRSF5 SRSF7 SRSF9 SS18L2 SSB SSBP1 SSBP4 SSR1 SSR2 SSR3 SSR4 SSRP1 SSU72 ST13 ST6GALNAC1 STAR STARD7 STAU1 STIP1 STMN1 STMP1 STOML2 STRAP STUB1 STX16 STX3 SUB1 SUCLA2 SUGT1 SUMO1 SUMO2 SUPT16H SUPT4H1 SWI5 SYCP2 TADA3 TAF11 TAF15 TAF1D TAGLN2 TALDO1 TARDBP TARS1 TAX1BP1 TBCA TBPL1 TBX1 TCEA1 TCERG1 TCF25 TCF3 TCOF1 TDG TECR TERF2IP TESC TEX30 TFAM TFDP1 TFG TGFB1 TGOLN2 THAP7 THEM4 THOC7 THOP1 THRAP3 TIMCC TIMM10 TIMM13 TIMM17A TIMM50 TIMM8A TIMM8B TIPRL TKT TLN1 TM9SF2 TM9SF3 TMA7 TMBIM4 TMBIM6 TMCO1 TMED2 TMEM123 TMEM126B TMEM147 TMEM14B TMEM14C TMEM160 TMEM167A TMEM208 TMEM219 TMEM230 TMEM258 TMEM33 TMEM50A TMEM59 TMEM97 TMSB10 TMSB4X TMX2 TNNT1 TNPO3 TOMM20 TOMM22 TOMM40 TOMM5 TOMM6 TOMM7 TOMM70 TOP1 TOP2B TPGS2 TPI1 TPM3 TPR TPT1 TRA2B TRAP1 TRAPPC2L TRAPPC3 TRAPPC4 TRAPPC5 TRIAP1 TRIM28 TRIM33 TRIM44 TRIP12 TRIR TRMT10C TRMT112 TRMT2A TRUB2 TSFM TSLIG1 TSN TSNAX TSPO TTC3 TUBA1B TUBA1C TUBB TUFM TUT4 TXN TXN2 TXNDC17 TXNL4A TYMS U2SURP UBA2 UBA52 UBAP2L UBB UBE2D2 UBE2D3 UBE2E3 UBE2F UBE2G2 UBE2I UBE2K UBE2L3 UBE2N UBE2S UBE2T UBE2V1 UBL5 UBR5 UBXN1 UBXN4 UCHL5 UFC1 UFD1 UFM1 UQCC2 UQCR10 UQCR11 UQCRB UQCRC1 UQCRC2 UQCRFS1 UQCRH UQCRQ URI1 UROD USP14 USP15 USP16 USP48 UTP11 UTP6 UXT VAMP8 VASP VBP1 VDAC1 VDAC2 VDAC3 VIM VKORC1 VPS25 VPS26A VPS29 VPS35 VPS36 WASF2 WDR12 WDR83OS WSB1 XPO1 XRCC5 XRN2 YARS1 YBX1 YBX3 YDJC YIF1A YME1L1 YWHAB YWHAE YWHAH YWHAQ YWHAZ ZC3H13 ZC3H15 ZCCHC17 ZCRB1 ZFR ZKSCAN1 ZMPSTE24 ZMYM4 ZNF207 ZNF22 ZNF326 ZNF428 ZNF431 ZNF451 ZNF593 ZNF595 ZNF638 ZNF644 ZNHIT1 ZNHIT3 ZRANB2

Column: 41467_2025_64353_MOESM4_ESM.xlsx-Supplementary_Data_5-Unnamed_1
Genes (1424): AATF ABCF1 ABCF2 ABHD14B ABRACL ACADM ACAT1 ACAT2 ACBD6 ACLY ACOT13 ACSL3 ACTB ACTN4 ACTR2 ACTR3 ADH5 ADIPOR1 ADISSP ADRM1 ADSL ADSS2 AGPAT1 AHCY AIFM1 AK2 AKAP9 AKIRIN1 AKR1A1 ALG5 ALKBH7 ANAPC11 ANAPC16 ANKRD11 ANP32A ANP32B ANP32E ANTKMT ANXA11 ANXA5 ANXA7 AP2B1 AP2S1 APEX1 APOC1 APOE APRT ARF1 ARF3 ARF5 ARGLU1 ARID3A ARL5A ARL6IP1 ARL6IP4 ARLN ARPC1B ARPC2 ARPC3 ARPC4 ARPC5 ARPC5L ASAH1 ASH2L ASPM ATAD2 ATF4 ATIC ATOX1 ATP1A1 ATP1B3 ATP5F1A ATP5F1B ATP5F1C ATP5F1D ATP5IF1 ATP5MC1 ATP5MC2 ATP5MC3 ATP5ME ATP5MF ATP5MG ATP5MK ATP5PD ATP5PF ATP5PO ATP6V0A1 ATP6V0B ATP6V0E1 ATP6V1E1 ATP6V1F ATP6V1G1 ATRAID ATRX ATXN10 ATXN7L3B AUP1 AURKAIP1 B2M BABAM1 BAG1 BANF1 BAX BAZ1A BBLN BCAP31 BCAT1 BCL2L12 BCL7C BCLAF1 BEX4 BLMH BLOC1S1 BLVRB BOD1L1 BOLA3 BOP1 BRD2 BRIX1 BRK1 BSG BTF3 BTF3L4 BZW1 BZW2 C11orf58 C19orf25 C19orf53 C1D C1QBP C22orf39 C8orf33 C9orf78 CACYBP CALM1 CALM2 CALM3 CALR CALU CAMTA1 CAND1 CANX CAP1 CAPNS1 CAPZA1 CAPZB CCAR1 CCDC12 CCDC124 CCDC137 CCDC167 CCDC25 CCDC34 CCDC47 CCDC59 CCDC85B CCDC88A CCNB1 CCNB1IP1 CCNC CCND3 CCNG1 CCNH CCNI CCT2 CCT3 CCT4 CCT8 CD164 CD320 CD46 CD47 CD63 CD81 CD99 CDC123 CDC34 CDC42 CDC45 CDK4 CDK6 CDV3 CEBPZ CELF1 CELF2 CENPF CENPH CENPW CEP350 CFAP298 CFDP1 CHCHD1 CHCHD10 CHCHD2 CHCHD3 CHCHD5 CHD4 CHMP4A CHURC1 CIAO2B CIB1 CIRBP CISD1 CISD2 CKB CKS2 CLNS1A CLPP CLPTM1L CLTA CLTC CMAS CMBL CMC2 CMPK1 CMSS1 CMTM6 CNBP CNPY2 COA1 COA3 COA4 COCH COMMD3 COMMD4 COMMD6 COMT COPE COPS2 COPS3 COPS5 COPS6 COPS9 COQ4 CORO1B COX14 COX17 COX20 COX4I1 COX5A COX5B COX6A1 COX6B1 COX6C COX7A2 COX7A2L COX7B COX7C COX8A COXFA4 CPSF6 CREG1 CSDE1 CSE1L CSNK1A1 CSNK2A1 CSNK2A2 CSNK2B CST3 CSTB CTSC CUTA CYBA CYC1 CYCS CYP51A1 DAD1 DAP3 DARS1 DAXX DBI DCAF13 DCAF7 DCP2 DCTN2 DCTPP1 DCUN1D5 DDOST DDRGK1 DDX1 DDX17 DDX21 DDX39A DDX39B DDX46 DDX5 DDX52 DECR1 DEK DENR DGCR6L DGUOK DHCR24 DHX15 DHX36 DHX9 DIAPH1 DKC1 DLD DNAJA1 DNAJC19 DNAJC21 DNAJC7 DNAJC8 DNAJC9 DNMT1 DNPH1 DNTTIP2 DPH3 DPM1 DPM2 DPP7 DRAP1 DRG1 DSTN DTD1 DTYMK DUS1L DYNC1LI1 DYNC2I2 DYNLL1 DYNLT1 EBNA1BP2 EBP EBPL ECHS1 ECI1 ECI2 EDF1 EEF1A1 EEF1B2 EEF1E1 EEF1G EEF2 EI24 EID1 EIF1 EIF1AX EIF1B EIF2A EIF2AK1 EIF2B1 EIF2B3 EIF2S2 EIF2S3 EIF3A EIF3D EIF3E EIF3F EIF3H EIF3I EIF3J EIF3K EIF3L EIF3M EIF4A1 EIF4B EIF4E EIF4E2 EIF4EBP1 EIF4G1 EIF4G2 EIF4H EIF5 EIF5A EIF5B EIF6 ELAVL1 ELOB ELOF1 ELOVL6 EMC8 ENO1 ENSA ENY2 EPRS1 EPS15 ERGIC3 ERI3 ERP29 ERP44 ESD ETF1 ETFA ETFB EWSR1 EXOSC7 EXOSC8 EZH2 FABP5 FADS1 FAM162A FAM89A FARSA FARSB FASN FASTKD4 FAU FBXO22 FBXO7 FBXO9 FDFT1 FEN1 FH FHL3 FIBP FIS1 FKBP1A FKBP3 FKBP4 FKBP5 FKBP8 FNBP4 FSCN1 FTH1 FTL FUBP1 FUCA2 FUS FXR1 FXYD5 G3BP1 G3BP2 GABARAP GABARAPL2 GADD45GIP1 GAL GAMT GANAB GAPDH GAR1 GCC2 GCSH GDI2 GGCT GHITM GLO1 GLRX2 GLRX3 GLRX5 GLS GLUL GMNN GMPR GMPS GNAI2 GNAI3 GNAS GNB2 GNG10 GNG5 GNPDA1 GOLGA4 GOLGB1 GOT2 GP1BB GPATCH4 GPBP1 GPI GPN3 GPSM3 GPX4 GRHPR GRSF1 GSS GSTK1 GSTO1 GSTP1 GTF2A2 GTF2F2 GTF2H5 GTF2I GTF3A GTF3C6 GTPBP4 GUK1 GYPB GYPC H1-10 H1-4 H2AX H2AZ1 H2AZ2 H3-3A H3-3B H4C3 HADHA HAX1 HDAC1 HDAC2 HDDC2 HEATR1 HECTD1 HES6 HIC2 HIGD1A HIGD2A HIKESHI HINT1 HLTF HMGA1 HMGB2 HMGCR HMGN1 HMGN2 HMGN3 HMGXB4 HNRNPA0 HNRNPA1 HNRNPA2B1 HNRNPAB HNRNPC HNRNPD HNRNPDL HNRNPM HNRNPR HNRNPU HOXB9 HSBP1 HSD17B10 HSP90AA1 HSP90AB1 HSP90B1 HSPA4 HSPA9 HSPB1 HSPD1 HSPH1 HUWE1 IARS1 IARS2 IDH3B IDI1 IFITM2 IFT25 IGF2BP1 ILF2 ILF3 IMMT IMPDH2 IPO5 IPO7 IPO9 ISOC2 ITGB1 ITGB3BP ITM2B ITPA JAGN1 JPT1 JTB KCNH2 KCTD20 KDELR2 KDM1A KDM5B KGD4 KHDRBS1 KHSRP KIAA1586 KIF2A KIF5B KMT2A KNOP1 KPNA2 KPNA6 KRR1 KRT18 KRTCAP2 KTN1 LAMP1 LAMTOR1 LAMTOR4 LAMTOR5 LAPTM4B LAPTM5 LARP4 LARS1 LAS1L LBR LCP1 LDHA LDHB LIMD2 LIN28B LMAN1 LMAN2 LONP1 LRPPRC LRRC59 LSM10 LSM14A LSM3 LSM4 LSM5 LSM7 LTAP1 LUC7L2 LUC7L3 LY6E LYAR LYL1 LYPLA1 M6PR MACROH2A1 MAD2L2 MAGEA3 MALSU1 MAP2K2 MAP4 MAP4K4 MAPK1 MARCKSL1 MAT2A MATK MAZ MBD4 MCM3 MCM4 MCM6 MCM7 MCTS1 MDH1 MDH2 MDK MDN1 MED28 MEIOB MESD METAP2 METTL26 METTL5 METTL9 MFF MGST1 MGST2 MGST3 MICOS10 MICOS13 MIEN1 MIF MIS18BP1 MKI67 MLEC MMADHC MND1 MORF4L1 MORF4L2 MPG MPLKIP MPST MRFAP1 MRPL11 MRPL13 MRPL14 MRPL15 MRPL16 MRPL18 MRPL19 MRPL2 MRPL20 MRPL22 MRPL27 MRPL28 MRPL3 MRPL34 MRPL35 MRPL36 MRPL37 MRPL38 MRPL4 MRPL40 MRPL41 MRPL42 MRPL47 MRPL51 MRPL52 MRPL54 MRPL55 MRPS12 MRPS14 MRPS15 MRPS16 MRPS17 MRPS18B MRPS18C MRPS21 MRPS22 MRPS23 MRPS24 MRPS25 MRPS26 MRPS30 MRPS33 MRPS34 MRPS35 MRPS5 MRPS6 MRPS7 MRTO4 MSH2 MSH6 MSN MTCH1 MTCH2 MTDH MTF2 MTHFD2 MTIF2 MTPN MTR MTX2 MYB MYCBP MYCBP2 MYH10 MYL12A MYL12B MYL4 MYL6 MYL6B MZT1 MZT2A MZT2B N4BP2L2 NAA10 NAA15 NAA50 NACA NAE1 NANS NAP1L1 NARF NASP NCOR1 NDUFA10 NDUFA11 NDUFA12 NDUFA13 NDUFA3 NDUFA5 NDUFA6 NDUFA7 NDUFA8 NDUFA9 NDUFAB1 NDUFAF4 NDUFB1 NDUFB10 NDUFB11 NDUFB2 NDUFB3 NDUFB4 NDUFB6 NDUFB7 NDUFB8 NDUFB9 NDUFC1 NDUFC2 NDUFS1 NDUFS2 NDUFS3 NDUFS5 NDUFS6 NDUFS7 NDUFS8 NDUFV1 NDUFV2 NDUFV3 NEDD8 NELFCD NEMF NENF NGRN NHP2 NICOL1 NIFK NKTR NME1 NME4 NOL7 NOLC1 NONO NOP10 NOP53 NOP58 NOSIP NPM1 NPM3 NSA2 NSD1 NT5C3B NT5DC2 NTMT1 NUCKS1 NUCLEOLIN NUDC NUDCD2 NUDT5 NUFIP2 NUP214 NUP37 OCIAD1 ODC1 OLA1 ORMDL1 OS9 OSBPL8 OST4 OSTC OXA1L OXLD1 P4HB PA2G4 PABPC4 PABPN1 PAFAH1B3 PAICS PAIP2 PAM16 PAPSS1 PARP1 PAXX PCBD1 PCBP1 PCBP2 PCCB PCLAF PCM1 PCNP PDAP1 PDCD10 PDCD2 PDCD5 PDCD6 PDCD6IP PDHB PDIA3 PDIA6 PDLIM1 PEBP1 PET100 PFDN2 PFDN5 PFDN6 PFN1 PGAM1 PGD PGK1 PGLS PGP PHB1 PHF14 PHF20 PHKB PHPT1 PIH1D1 PITPNB PKM PLP2 PMF1 PMPCA PNISR PNN PNP PNPT1 PNRC2 POLD2 POLE3 POLE4 POLR1D POLR1G POLR1H POLR2L POLR3GL POLR3K POP7 PPA1 PPAN PPIA PPIB PPID PPIE PPIF PPIG PPIH PPIL1 PPIL2 PPIP5K2 PPP1CA PPP1CC PPP1R14A PPP1R14B PPP2CA PPP4C PPT1 PRAME PRDX1 PRDX2 PRDX3 PRDX4 PRDX5 PRDX6 PRELID1 PRKAR2A PRKAR2B PRKCSH PRMT1 PRP4K PRPF40A PRR13 PRRC2A PRRC2C PRSS21 PSIP1 PSMA2 PSMA4 PSMA6 PSMB1 PSMB2 PSMB5 PSMB7 PSMD13 PSMD4 PSMD5 PSMD8 PSMD9 PSME2 PSMG1 PSMG2 PSMG3 PSMG4 PTBP3 PTGES2 PTGES3 PTMA PTMS PTP4A2 PTPN11 PTPRA PTTG1IP PUM1 PUS7L PWP1 PYCARD PYCR1 PYCR2 PYURF QPRT RAB10 RAB11A RAB5C RAB7A RAB8A RABGGTB RABL6 RAC1 RAC2 RAC3 RAD23A RAD50 RAD51C RALA RANBP1 RANBP2 RAP1B RBBP4 RBIS RBM17 RBM26 RBM27 RBM3 RBM4 RBM6 RBMX RCN2 RDX REEP5 RER1 RESF1 REX1BD REXO2 RFC2 RFXANK RGS10 RHEB RHOA RHOBTB3 RIF1 RNASEH1 RNASEH2B RNASEH2C RNF126 RNF181 RNF187 RNF24 RNF5 RNF7 RNPEP RO60 ROCK2 ROMO1 RPL10 RPL10A RPL11 RPL12 RPL13 RPL13A RPL14 RPL15 RPL18 RPL18A RPL19 RPL21 RPL22 RPL22L1 RPL23 RPL23A RPL24 RPL26 RPL26L1 RPL28 RPL29 RPL3 RPL30 RPL31 RPL32 RPL34 RPL35 RPL36 RPL36A RPL36AL RPL37 RPL37A RPL38 RPL39 RPL4 RPL41 RPL5 RPL6 RPL7 RPL8 RPL9 RPLP0 RPLP1 RPLP2 RPN1 RPN2 RPS10 RPS11 RPS12 RPS14 RPS15A RPS17 RPS19 RPS19BP1 RPS2 RPS20 RPS21 RPS23 RPS24 RPS25 RPS27 RPS27L RPS28 RPS29 RPS3 RPS3A RPS4X RPS6 RPS7 RPS9 RPSA RRP1 RRP1B RSL1D1 RSL24D1 RSRC2 RTCB RTF2 RTN3 RTRAF RUVBL1 RWDD1 S100A11 SAE1 SAFB SAP18 SARNP SBDS SBNO1 SCAF11 SCAND1 SCCPDH SDF2L1 SDF4 SDHA SDHC SEC11A SEC31A SEC61B SEC61G SEC63 SELENOH SELENOW SEPHS2 SEPTIN11 SEPTIN6 SEPTIN7 SERBP1 SERINC3 SERP1 SERPINB1 SERPINB6 SET SETD2 SETD5 SF1 SF3B5 SFT2D1 SH3BGRL SHMT2 SIVA1 SKA2 SKP1 SLBP SLC16A1 SLC1A5 SLC25A1 SLC25A3 SLC25A39 SLC25A4 SLC25A5 SLC25A6 SLC39A3 SLC39A7 SLC43A3 SLX9 SMAP2 SMARCA4 SMARCA5 SMARCC1 SMC1A SMC6 SMDT1 SMIM15 SMS SNAP29 SND1 SNF8 SNRNP25 SNRNP40 SNRPA SNRPG SNX3 SNX5 SNX6 SOD1 SPART SPATC1L SPCS1 SPCS2 SPCS3 SPEN SPN SPTSSA SQLE SRI SRM SRP14 SRP19 SRP72 SRP9 SRPK1 SRRM1 SRRM2 SRSF10 SRSF11 SRSF4 SRSF5 SRSF7 SRSF9 SS18L2 SSB SSBP1 SSBP4 SSR1 SSR2 SSR3 SSR4 SSRP1 SSU72 ST13 ST6GALNAC1 STAR STARD7 STAU1 STIP1 STMN1 STMP1 STOML2 STRAP STUB1 STX16 STX3 SUB1 SUCLA2 SUGT1 SUMO1 SUMO2 SUPT16H SUPT4H1 SWI5 SYCP2 TADA3 TAF11 TAF15 TAF1D TAGLN2 TALDO1 TARDBP TARS1 TAX1BP1 TBCA TBPL1 TBX1 TCEA1 TCERG1 TCF25 TCF3 TCOF1 TDG TECR TERF2IP TESC TEX30 TFAM TFDP1 TFG TGFB1 TGOLN2 THAP7 THEM4 THOC7 THOP1 THRAP3 TIMCC TIMM10 TIMM13 TIMM17A TIMM50 TIMM8A TIMM8B TIPRL TKT TLN1 TM9SF2 TM9SF3 TMA7 TMBIM4 TMBIM6 TMCO1 TMED2 TMEM123 TMEM126B TMEM147 TMEM14B TMEM14C TMEM160 TMEM167A TMEM208 TMEM219 TMEM230 TMEM258 TMEM33 TMEM50A TMEM59 TMEM97 TMSB10 TMSB4X TMX2 TNNT1 TNPO3 TOMM20 TOMM22 TOMM40 TOMM5 TOMM6 TOMM7 TOMM70 TOP1 TOP2B TPGS2 TPI1 TPM3 TPR TPT1 TRA2B TRAP1 TRAPPC2L TRAPPC3 TRAPPC4 TRAPPC5 TRIAP1 TRIM28 TRIM33 TRIM44 TRIP12 TRIR TRMT10C TRMT112 TRMT2A TRUB2 TSFM TSLIG1 TSN TSNAX TSPO TTC3 TUBA1B TUBA1C TUBB TUFM TUT4 TXN TXN2 TXNDC17 TXNL4A TYMS U2SURP UBA2 UBA52 UBAP2L UBB UBE2D2 UBE2D3 UBE2E3 UBE2F UBE2G2 UBE2I UBE2K UBE2L3 UBE2N UBE2S UBE2T UBE2V1 UBL5 UBR5 UBXN1 UBXN4 UCHL5 UFC1 UFD1 UFM1 UQCC2 UQCR10 UQCR11 UQCRB UQCRC1 UQCRC2 UQCRFS1 UQCRH UQCRQ URI1 UROD USP14 USP15 USP16 USP48 UTP11 UTP6 UXT VAMP8 VASP VBP1 VDAC1 VDAC2 VDAC3 VIM VKORC1 VPS25 VPS26A VPS29 VPS35 VPS36 WASF2 WDR12 WDR83OS WSB1 XPO1 XRCC5 XRN2 YARS1 YBX1 YBX3 YDJC YIF1A YME1L1 YWHAB YWHAE YWHAH YWHAQ YWHAZ ZC3H13 ZC3H15 ZCCHC17 ZCRB1 ZFR ZKSCAN1 ZMPSTE24 ZMYM4 ZNF207 ZNF22 ZNF326 ZNF428 ZNF431 ZNF451 ZNF593 ZNF595 ZNF638 ZNF644 ZNHIT1 ZNHIT3 ZRANB2
